Paper: PMC10797290 (part 2 of 2)
Source: Rummagene, which extracts columns of genes from supplementary tables. Genes are given as human symbols even where the study used another organism, and not in the table's order.

Column: thnov14p1065s2.xlsx-Table_S2-1-Unnamed_152
Genes (5): CAMKV, CSGALNACT1, MYBL1, TAGLN3, ZNF512B

Column: thnov14p1065s2.xlsx-Table_S2-1-Unnamed_153
Genes (5): FGF11, MYBL2, RAB3C, SGMS1, SYT5

Column: thnov14p1065s2.xlsx-Table_S2-1-Unnamed_155
Genes (5): CFAP61, CFL1, FKBP5, GABBR2, MYO7A

Column: thnov14p1065s2.xlsx-Table_S2-1-Unnamed_156
Genes (5): KIF5A, LDAF1, MYT1, PANK1, PCSK1N

Column: thnov14p1065s2.xlsx-Table_S2-1-Unnamed_157
Genes (5): HASPIN, INSRR, NCAM1, TMEM184C, UNC13A

Column: thnov14p1065s2.xlsx-Table_S2-1-Unnamed_158
Genes (5): CDC20, COXFA4L2, EPN3, GTSE1, SMOC1

Column: thnov14p1065s2.xlsx-Table_S2-1-Unnamed_159
Genes (5): ITPR3, NEFL, SULT4A1, SVOP, ZNF613

Column: thnov14p1065s2.xlsx-Table_S2-1-Unnamed_160
Genes (5): FOXD1, MCM10, NFASC, RIPK2, TPX2

Column: thnov14p1065s2.xlsx-Table_S2-1-Unnamed_161
Genes (5): BRME1, CRMP1, NKD2, PAFAH1B3, SLC35F2

Column: thnov14p1065s2.xlsx-Table_S2-1-Unnamed_162
Genes (5): ARHGAP11A, FAM131B, GRM8, NMU, ZNF615

Column: thnov14p1065s2.xlsx-Table_S2-1-Unnamed_165
Genes (5): CDCA5, CDYL2, GRIP1, NPTX2, UHRF1

Column: thnov14p1065s2.xlsx-Table_S2-1-Unnamed_166
Genes (5): CD9, CTPS1, DISP2, LDHC, NRCAM

Column: thnov14p1065s2.xlsx-Table_S2-1-Unnamed_167
Genes (5): CARMIL3, CREB3L4, DUSP26, NRM, RIMS4

Column: thnov14p1065s2.xlsx-Table_S2-1-Unnamed_168
Genes (5): ALDH1A3, GNAO1, OLFM1, STXBP1, TMEM145

Column: thnov14p1065s2.xlsx-Table_S2-1-Unnamed_171
Genes (5): ANO8, ARHGEF37, ASB4, PAX2, PTTG1

Column: thnov14p1065s2.xlsx-Table_S2-1-Unnamed_172
Genes (5): CCDC93, ESPL1, PCBP3, RWDD2A, TMEFF1

Column: thnov14p1065s2.xlsx-Table_S2-1-Unnamed_173
Genes (5): ADD2, CIT, IER5L, PCDHA2, PIEZO1

Column: thnov14p1065s2.xlsx-Table_S2-1-Unnamed_174
Genes (5): B4GALNT4, FAM171A2, NKX6-1, PCDHB9, VIPR1

Column: thnov14p1065s2.xlsx-Table_S2-1-Unnamed_176
Genes (5): FOXD1, GNAZ, KNTC1, PEX11A, PGBD5

Column: thnov14p1065s2.xlsx-Table_S2-1-Unnamed_178
Genes (5): ISX, KNTC1, PLAUR, SALL2, ZHX2

Column: thnov14p1065s2.xlsx-Table_S2-1-Unnamed_179
Genes (5): CA8, CPNE3, LIN9, PLCD4, STXBP5L

Column: thnov14p1065s2.xlsx-Table_S2-1-Unnamed_180
Genes (5): ANK1, DYNC2I2, PLCL2, RDH11, TMEM169

Column: thnov14p1065s2.xlsx-Table_S2-1-Unnamed_182
Genes (5): CRYL1, EZH2, MRAP2, PLEKHH2, STXBP5L

Column: thnov14p1065s2.xlsx-Table_S2-1-Unnamed_183
Genes (5): CACNA1B, CACNA2D3, FANCC, KCNA4, SERINC5

Column: thnov14p1065s2.xlsx-Table_S2-1-Unnamed_184
Genes (5): CENPM, MGAT3, MLPH, NR0B2, PLS1

Column: thnov14p1065s2.xlsx-Table_S2-1-Unnamed_185
Genes (5): HS3ST6, IGSF9B, PLXNA2, REXO2, ST18

Column: thnov14p1065s2.xlsx-Table_S2-1-Unnamed_186
Genes (5): CDC6, CRYBA2, DRD2, IDH1, PLXNC1

Column: thnov14p1065s2.xlsx-Table_S2-1-Unnamed_187
Genes (5): BEX5, NUDT4, PNMA2, PTK6, UNC5A

Column: thnov14p1065s2.xlsx-Table_S2-1-Unnamed_188
Genes (5): ADORA1, H2AJ, KISS1R, PNMA8A, UNC5A

Column: thnov14p1065s2.xlsx-Table_S2-1-Unnamed_189
Genes (5): DNAI2, DOK6, EEIG1, PPM1D, TRPM4

Column: thnov14p1065s2.xlsx-Table_S2-1-Unnamed_190
Genes (5): BARX1, CAMK1D, CROT, HCN4, NCAPD2

Column: thnov14p1065s2.xlsx-Table_S2-1-Unnamed_191
Genes (5): ARHGAP6, GOLGA7B, KLHL32, PROCA1, PRPH

Column: thnov14p1065s2.xlsx-Table_S2-1-Unnamed_192
Genes (5): COLEC12, KCNK9, MAP1B, PAM, PROX1

Column: thnov14p1065s2.xlsx-Table_S2-1-Unnamed_193
Genes (5): GRID1, LPL, PSD2, STEAP4, STX2

Column: thnov14p1065s2.xlsx-Table_S2-1-Unnamed_194
Genes (5): CHST8, ERICH5, PRPH, PSIP1, ZNF217

Column: thnov14p1065s2.xlsx-Table_S2-1-Unnamed_196
Genes (5): ADCYAP1, CDHR2, CELF3, RAB3C, REST

Column: thnov14p1065s2.xlsx-Table_S2-1-Unnamed_197
Genes (5): NEURL1, PCDH8, RBBP8, SIX2, STAP2

Column: thnov14p1065s2.xlsx-Table_S2-1-Unnamed_198
Genes (5): EMB, GRIK3, KCNK3, PLK4, REEP2

Column: thnov14p1065s2.xlsx-Table_S2-1-Unnamed_199
Genes (5): CENPI, CYP39A1, NOVA1, RHEBL1, TENM2

Column: thnov14p1065s2.xlsx-Table_S2-1-Unnamed_200
Genes (5): KLK4, LEMD1, PANK4, PTPRN, RIBC2

Column: thnov14p1065s2.xlsx-Table_S2-1-Unnamed_201
Genes (5): DONSON, KLK2, PCDHAC1, RNFT2, UBE2T

Column: thnov14p1065s2.xlsx-Table_S2-1-Unnamed_203
Genes (5): DISP2, KCND3, SCG3, TACSTD2, WWOX

Column: thnov14p1065s2.xlsx-Table_S2-1-Unnamed_204
Genes (5): ARK2C, ENO2, GATA2, SCGB2A1, SEMA5A

Column: thnov14p1065s2.xlsx-Table_S2-1-Unnamed_205
Genes (5): CELF4, PPM1H, SCN8A, SIX2, TMEM179

Column: thnov14p1065s2.xlsx-Table_S2-1-Unnamed_206
Genes (5): ODAD3, SEMA5B, TMEM176A, TMPRSS2, TUNAR

Column: thnov14p1065s2.xlsx-Table_S2-1-Unnamed_207
Genes (5): CPNE4, DCLRE1B, GPR173, IGSF21, SGCE

Column: thnov14p1065s2.xlsx-Table_S2-1-Unnamed_208
Genes (5): CWH43, DPYSL5, PSPN, SH3GL2, TH

Column: thnov14p1065s2.xlsx-Table_S2-1-Unnamed_209
Genes (5): AMER3, BMPR1B, IQGAP3, SIX2, TESC

Column: thnov14p1065s2.xlsx-Table_S2-1-Unnamed_210
Genes (5): DSCAML1, NPPB, PLEKHH1, SLC8A2, SOX11

Column: thnov14p1065s2.xlsx-Table_S2-1-Unnamed_211
Genes (5): ADCYAP1, BMP8B, MUC6, SLFN13, TRPV6

Column: thnov14p1065s2.xlsx-Table_S2-1-Unnamed_212
Genes (5): FOLH1, GFOD1, PTPRD, SEZ6, SNAP25

Column: thnov14p1065s2.xlsx-Table_S2-2-Unnamed_5
Genes (131): ABCB6, ADH5, ADPRHL1, AGTR1, AKR1C3, ALB, ALDH2, ALOXE3, AMH, AOX1, ARHGEF38, ASB9, ATG2A, ATG4D, ATG9B, ATP5MC3, BAIAP2L2, BCO1, BIRC5, BKGD, BRD4, C7, CA14, CACNG4, CAPN12, CARS1, CBX2, CDC20, CDC6, CDCA5, CDKN2C, CELSR3, CENPA, CENPM, CIT, CLEC7A, COL11A1, COL7A1, CTNNAL1, DTL, EDA2R, EGR1, EPHX2, FOXO1, GGCT, GOLGA7B, GOLM1, GYS2, HAS3, HDAC6, HSPB8, IQGAP3, KDELR3, KLK14, LCN2, LENG9, LGI3, LMO7, MAP2K7, MAPK1, MAPK15, MAPK3, MC1R, MEX3A, MMP1, MMP11, MMP24, MMP26, MMP7, MT1G, MTOR, MYT1, NETO2, NLRC4, NOX1, NPEPL1, NRG2, NT5E, NUAK1, NUDT7, P4HB, PARK7, PCDHGA1, PPFIA2, PPFIA4, PPP1R12A, PRKN, PRSS21, PTEN, PTGS2, PTK6, PTTG1, RAB24, RBFOX3, RELT, RGS19, RHEB, RPE65, RRM2, S100A2, SAPCD2, SCNN1A, SH3RF2, SLC25A27, SLC2A4, SLC7A4, SLC9A3, SMAD1, SOCS2, SPC24, SPTBN2, SPZ1, STMN1, TACC3, TEX19, TFF3, TFRC, TGM3, TMEM272, TNFRSF25, TNFSF10, TNFSF18, TPP1, TPT1, TROAP, TSC1, UBXN10, ULK2, VWF, YBX1, ZNF467

Column: thnov14p1065s2.xlsx-Table_S3-2-Table_S3-2_Differential_expression_analysis_of_NE_cells_vs_others_cells_in_scRNA-seq_meta-atlas
Genes (129): ABCC4, ACKR1, ADCYAP1, ADRB2, ALDH1A3, ANPEP, ASCL1, ASPM, BAALC, BEX1, BIRC5, CA8, CACNA1A, CADPS, CCDC69, CCNB1, CCNB2, CCNE2, CCNG2, CDH2, CDK1, CDKN3, CEL, CELF4, CENPE, CENPK, CENPU, CHGA, CHGB, CLSPN, CRYBA2, DAPL1, DLL3, DNER, E2F1, ECT2, ELAVL3, ERGIC1, ESPL1, ESPN, FAM111B, FAM161A, FAM178B, FOXA2, FOXD1, GINS2, GLUD1, GTSE1, HEPACAM2, HOXA11, INA, INSM1, IQGAP2, ITM2A, KIF1A, KLK2, KLK3, KLK4, LCN15, LTF, MIPEP, MKI67, MLLT11, MLPH, MSMB, MT1E, MYBL2, NAV2, NEDD4L, NKX2-1, NOL4, NPPB, NPTX1, NPY, NR0B2, NRCAM, NRXN1, NUF2, ONECUT2, OR51E2, ORC6, PCSK1, PEX5L, PLS1, PPM1K, PRC1, PROX1, RAB27A, RDH11, RIMS2, RNF149, RRM2, SCG2, SCG3, SCGN, SLC30A4, SLC39A6, SLITRK6, SMARCA2, SNAP23, SOCS2, SORD, SPRY1, ST18, STEAP2, SYNGR2, SYP, SYT4, TACC1, TAGLN3, TBC1D4, TGM2, TMEM61, TNNT1, TOP2A, TOX3, TPSAB1, TPX2, TRIM9, TROAP, TUBB2B, TYMS, UBE2C, UCHL1, UHRF1, VGF, ZFP36L2, ZIC2, ZWINT

Column: thnov14p1065s2.xlsx-Table_S5-2-Unnamed_1
Genes (1433): A1CF, ABCF2, ABL1, ACAA1, ACO1, ADARB1, ADNP, ADNP2, AEBP2, AFF4, AGAP2, AGGF1, AGMAT, AHCTF1, AHDC1, AHR, AIRE, AKR1A1, ALX4, ANXA1, ANXA11, APEX1, APEX2, AR, ARFGAP1, ARG1, ARG2, ARID3A, ARID3B, ARID3C, ARID5A, ARID5B, ARNT, ARNT2, ARX, ASCC1, ASCL1, ASCL2, ASH2L, ASPSCR1, ATF1, ATF2, ATF3, ATF4, ATF6, ATF6B, ATF7, ATF7-NPFF, ATOH7, AVEN, BACH1, BACH2, BAD, BANP, BARX1, BARX2, BATF, BATF3, BAX, BBX, BCL11A, BCL11B, BCL3, BCL6, BCL6B, BCLAF1, BDP1, BHLHA15, BHLHE22, BHLHE40, BHLHE41, BMAL1, BMAL2, BNC2, BPTF, BRCA1, BRF1, BRF2, C19orf25, CANX, CARF, CAT, CBFA2T2, CBFB, CBX7, CCDC25, CCNT2, CD59, CDC5L, CDK2AP1, CDX1, CEBPA, CEBPB, CEBPD, CEBPE, CEBPG, CEBPZ, CELF4, CENPB, CERS2, CERS4, CERS5, CERS6, CFL2, CHAMP1, CHD1, CHD2, CHURC1, CIC, CKMT1B, CLK1, CLOCK, CNOT3, CNOT4, CNOT6, CPSF4, CPTP, CREB1, CREB3, CREB3L1, CREB3L2, CREB3L4, CREB5, CREBL2, CREBZF, CREM, CRTC2, CSNK2B, CSTF2, CTCF, CTNNB1, CUX1, CUX2, CXXC1, CXXC5, CYB5R1, CYCS, DACH1, DAZAP1, DBP, DDIT3, DDX20, DDX4, DGCR8, DHX36, DIABLO, DIDO1, DIS3, DLX1, DLX3, DLX4, DLX5, DLX6, DMAP1, DMRT2, DMRTA1, DNAJC21, DNMT1, DNMT3A, DNTTIP1, DPF1, DPF2, DR1, DRAP1, DTL, DUSP22, DUSP26, E2F1, E2F3, E2F4, E2F5, E2F6, E2F7, E2F8, E4F1, EBF1, EBF2, EBF3, EBF4, ECSIT, EDN1, EGR1, EGR2, EGR3, EGR4, EHF, EIF5A2, ELF1, ELF2, ELF3, ELF4, ELF5, ELK1, ELK3, ELK4, EMX2, ENO1, EP300, EPAS1, ERF, ERG, ESR1, ESR2, ESRP1, ESRP2, ESRRB, ESRRG, ETFB, ETS1, ETS2, ETV2, ETV3, ETV4, ETV5, ETV6, ETV7, EVX1, EVX2, EXO5, EXOSC3, EZH2, EZR, FAAP24, FANK1, FBXL19, FEV, FEZ1, FEZF1, FHL2, FIP1L1, FIZ1, FLI1, FOS, FOSB, FOSL1, FOSL2, FOXA1, FOXA2, FOXA3, FOXC1, FOXC2, FOXD2, FOXD3, FOXD4, FOXD4L1, FOXE1, FOXF1, FOXH1, FOXJ1, FOXJ3, FOXK1, FOXK2, FOXL1, FOXM1, FOXN1, FOXN2, FOXN3, FOXN4, FOXO1, FOXO3, FOXO4, FOXO6, FOXP1, FOXP3, FOXP4, FOXQ1, FOXS1, FUBP1, GABPA, GABPB1, GADD45A, GAR1, GATA1, GATA2, GATA3, GATA5, GATA6, GATAD1, GATAD2A, GCM1, GFI1, GFI1B, GIT2, GLI1, GLI2, GLI3, GLI4, GLIS1, GLIS2, GLIS3, GMEB1, GMEB2, GOT1, GPBP1L1, GPD1, GRHL1, GRHL2, GRHL3, GRHPR, GSC, GTF2A1, GTF2A2, GTF2B, GTF2F1, GTF2H3, GTF2I, GTF2IRD1, GTF3A, GTF3C2, GTF3C5, GTPBP1, GZF1, HADHB, HAND2, HCFC1, HCFC2, HCLS1, HDAC1, HDAC2, HDAC3, HDAC8, HDX, HES1, HES2, HES4, HES6, HES7, HESX1, HEY1, HEY2, HEYL, HHEX, HIC1, HIC2, HIF1A, HIF3A, HINFP, HIRIP3, HIVEP1, HIVEP2, HIVEP3, HLCS, HLF, HLTF, HLX, HMBOX1, HMG20A, HMG20B, HMGA1, HMGA2, HMGB1, HMGB2, HMGB3, HMGXB3, HMGXB4, HNF1A, HNF1B, HNF4G, HNRNPA0, HNRNPA1, HNRNPC, HNRNPH3, HNRNPLL, HNRNPUL1, HOMEZ, HOXA1, HOXA10, HOXA11, HOXA13, HOXA2, HOXA3, HOXA4, HOXA5, HOXA7, HOXA9, HOXB13, HOXB2, HOXB3, HOXB4, HOXB5, HOXB6, HOXB7, HOXB8, HOXB9, HOXC10, HOXC11, HOXC13, HOXC4, HOXC5, HOXC8, HOXD1, HOXD10, HOXD11, HOXD13, HOXD3, HOXD4, HOXD8, HOXD9, HP1BP3, HSF2, HSF4, HSF5, HSPA5, HTATIP2, HUNK, ID1, ID2, ID4, IKZF1, IKZF2, IKZF4, IKZF5, ILF2, ILF3, ING3, ING4, INSM1, IRF1, IRF2, IRF3, IRF4, IRF5, IRF6, IRF7, IRF8, IRX2, IRX3, IRX4, IRX5, IRX6, ISL1, ISX, IVD, JAZF1, JDP2, JRK, JUNB, KAT7, KCNIP1, KDM2A, KDM2B, KDM4A, KDM4B, KDM4C, KDM4D, KDM4E, KDM5A, KDM5D, KDM7A, KIF22, KLF1, KLF10, KLF11, KLF13, KLF14, KLF15, KLF3, KLF4, KLF5, KLF7, KLF8, KLRG1, KMT2A, KMT2B, LARP1, LARP4, LAS1L, LBX2, LCOR, LCORL, LDB1, LEF1, LHX2, LHX4, LHX6, LMO2, LMX1B, LRRFIP1, LSM6, LTF, LUZP1, LUZP2, LYL1, MAF, MAFA, MAFB, MAFF, MAFG, MAFK, MAGEA8, MAGEF1, MAP4K2, MAPK1, MAX, MAZ, MBD1, MBD2, MBNL2, MBTPS2, MCTP2, MDM2, MECOM, MECP2, MED30, MEF2A, MEF2B, MEF2C, MEF2D, MEIS1, MEIS2, MEIS3, MELK, MEOX1, MESP1, MESP2, METTL14, METTL3, MEX3C, MGA, MIEF1, MIOS, MITF, MIXL1, MKX, MLLT10, MLX, MLXIP, MLXIPL, MNX1, MORN1, MRPL1, MRPL2, MRPS25, MSANTD3, MSC, MSI1, MSI2, MSRB3, MSX1, MTA3, MTERF1, MTF1, MTF2, MTHFD1, MXD1, MXD3, MXD4, MXI1, MYB, MYBL1, MYBL2, MYC, MYCL, MYCN, MYEF2, MYLK, MYNN, MYPOP, MYRF, MZF1, NAGS, NANOS1, NAP1L1, NCALD, NCBP2, NCOA1, NCOA2, NCOA3, NCOR2, NELFA, NELFB, NEUROD2, NF1, NFAT5, NFATC1, NFATC2, NFATC3, NFE2, NFE2L1, NFE2L2, NFE2L3, NFIA, NFIB, NFIC, NFIL3, NFIX, NFKB1, NFKB2, NFXL1, NFYA, NFYB, NFYC, NHLH1, NHLH2, NKX2-1, NKX2-8, NKX3-1, NKX6-3, NME1, NMI, NNT, NOC2L, NONO, NPAS2, NPAS4, NPDC1, NR1H2, NR1H3, NR1H4, NR1I2, NR1I3, NR2C1, NR2C2, NR2E3, NR2F1, NR2F6, NR3C1, NR3C2, NR4A1, NR4A3, NR6A1, NRF1, NUCB1, NUP107, NUP133, NXPH3, ODC1, OLIG1, ONECUT2, OSR2, OTUD4, OTX1, OVOL1, OVOL2, OVOL3, P4HB, PARP1, PATZ1, PAX1, PAX5, PAX6, PAX8, PAX9, PAXIP1, PBX1, PBX2, PBX3, PBX4, PDCD11, PDLIM5, PDS5A, PEG3, PGR, PHF12, PHF2, PHF20, PHF21A, PHF8, PHTF1, PICK1, PIK3C3, PIR, PITX1, PKM, PKNOX1, PKNOX2, PLAGL1, PLG, PML, POLD2, POLE3, POLE4, POLR2A, POLR3A, POLR3G, POU1F1, POU2AF1, POU2F2, POU2F3, POU3F2, POU4F3, POU5F1B, POU6F1, POU6F2, PPARA, PPARD, PPARGC1A, PPP2R3B, PPP5C, PQBP1, PRDM10, PRDM11, PRDM12, PRDM15, PRDM16, PRDM4, PRDM5, PRDX5, PRKAA1, PRKAA2, PRNP, PROX1, PROX2, PRRX1, PRRX2, PSMA6, PSMC2, PSMD12, PTCD1, PTPMT1, PUM3, PURA, PURG, R3HDM2, RAB14, RAB18, RAB2A, RAB7A, RAD21, RAN, RARA, RARB, RARG, RB1, RBAK, RBBP5, RBBP9, RBFOX2, RBM17, RBM22, RBM3, RBM42, RBM7, RBM8A, RBMS1, REL, RELA, RELB, REST, RFC2, RFC3, RFX1, RFX2, RFX3, RFX5, RFX7, RFX8, RFXANK, RHOXF1, RIOK2, RLF, RNASEH2C, RNF114, RNF138, RORA, RORB, RORC, RPL35, RPL6, RPP25, RPS10, RPS4X, RPS6KA5, RREB1, RUFY3, RUNX1, RUNX2, RUNX3, RUVBL1, RXRA, RXRB, RXRG, SALL2, SALL4, SATB1, SATB2, SCAND1, SCMH1, SCX, SEMA4A, SETBP1, SETDB1, SF1, SF3B1, SFPQ, SFT2D1, SHOX2, SIM2, SIN3A, SIRT6, SIX1, SIX4, SIX5, SIX6, SKI, SKOR1, SLC18A1, SMAD1, SMAD3, SMAD4, SMAD5, SMAD6, SMAD7, SMAD9, SMAP2, SMARCA1, SMARCA5, SMARCC1, SMARCC2, SMC3, SMPX, SMUG1, SNAI1, SNAI3, SNAPC4, SNAPC5, SND1, SNRNP70, SNRPB2, SOCS4, SOD1, SOHLH2, SOX10, SOX11, SOX12, SOX13, SOX14, SOX15, SOX17, SOX18, SOX2, SOX21, SOX30, SOX4, SOX5, SOX6, SOX7, SOX8, SOX9, SP1, SP100, SP110, SP140, SP2, SP3, SP4, SP5, SP6, SP8, SPAG7, SPDEF, SPI1, SPIB, SPR, SRBD1, SREBF1, SREBF2, SRF, SRP9, SRRM3, SSBP3, SSRP1, STAT1, STAT2, STAT3, STAT4, STAT5A, STAT5B, STAT6, STAU2, STK40, STUB1, SUCLG1, TAF1, TAF1A, TAF6, TAF7, TAF9, TAGLN2, TAL1, TAL2, TBL1XR1, TBP, TBPL1, TBX1, TBX15, TBX18, TBX19, TBX2, TBX21, TBX3, TBX5, TBX6, TCEAL2, TCEAL6, TCF12, TCF15, TCF21, TCF23, TCF24, TCF3, TCF4, TCF7, TCF7L1, TCF7L2, TCFL5, TEAD1, TEAD2, TEAD3, TEAD4, TERF1, TERF2, TET1, TFAM, TFAP2A, TFAP2C, TFAP2E, TFAP4, TFCP2, TFCP2L1, TFDP1, TFDP2, TFE3, TFEB, TFEC, TFF3, TGIF1, TGIF2, THAP1, THAP11, THAP12, THAP5, THOC2, THRB, TIA1, TIGD1, TIGD2, TIGD3, TIGD4, TIGD6, TIGD7, TIMELESS, TIMM44, TIMM8A, TMEM33, TOB2, TOPORS, TP53, TP63, TP73, TPI1, TPPP, TRAF4, TRIB1, TRIB3, TRIM21, TRIM28, TRIM69, TRIP10, TRMO, TRMT1, TRPS1, TSC22D4, TSN, TSNAX, TULP1, TWIST2, U2AF1, UBB, UBE2K, UBE2V1, UBP1, UBTF, UBXN1, UGP2, UQCRB, USF1, USF2, USP39, UTP18, VAMP3, VDR, VENTX, VEZF1, VPS4B, VPS72, VSX1, WDR83, WT1, XBP1, XPA, YBX1, YEATS4, YOD1, YWHAZ, YY1, YY2, ZBED2, ZBED5, ZBTB10, ZBTB11, ZBTB14, ZBTB16, ZBTB17, ZBTB18, ZBTB20, ZBTB24, ZBTB25, ZBTB26, ZBTB3, ZBTB32, ZBTB33, ZBTB34, ZBTB35, ZBTB37, ZBTB38, ZBTB39, ZBTB40, ZBTB41, ZBTB42, ZBTB43, ZBTB44, ZBTB45, ZBTB46, ZBTB47, ZBTB48, ZBTB49, ZBTB5, ZBTB6, ZBTB7A, ZBTB7B, ZBTB8A, ZBTB8B, ZC3H7A, ZCCHC14, ZCCHC17, ZDHHC24, ZDHHC5, ZEB1, ZEB2, ZFHX2, ZFHX3, ZFP1, ZFP14, ZFP2, ZFP30, ZFP37, ZFP41, ZFP62, ZFP64, ZFP69B, ZFP91, ZFP92, ZFPM1, ZFX, ZGPAT, ZHX1, ZHX2, ZHX3, ZIK1, ZKSCAN1, ZKSCAN2, ZKSCAN4, ZKSCAN5, ZKSCAN8, ZMAT2, ZMAT4, ZNF10, ZNF101, ZNF107, ZNF114, ZNF12, ZNF121, ZNF124, ZNF132, ZNF133, ZNF135, ZNF136, ZNF138, ZNF14, ZNF140, ZNF141, ZNF142, ZNF143, ZNF146, ZNF148, ZNF154, ZNF157, ZNF16, ZNF160, ZNF169, ZNF174, ZNF175, ZNF18, ZNF181, ZNF182, ZNF184, ZNF189, ZNF19, ZNF195, ZNF20, ZNF200, ZNF202, ZNF205, ZNF207, ZNF211, ZNF213, ZNF214, ZNF215, ZNF217, ZNF219, ZNF22, ZNF222, ZNF224, ZNF227, ZNF23, ZNF232, ZNF233, ZNF236, ZNF239, ZNF24, ZNF248, ZNF25, ZNF250, ZNF253, ZNF254, ZNF26, ZNF260, ZNF263, ZNF264, ZNF266, ZNF267, ZNF273, ZNF274, ZNF275, ZNF276, ZNF28, ZNF280D, ZNF281, ZNF282, ZNF283, ZNF284, ZNF285, ZNF286A, ZNF287, ZNF296, ZNF30, ZNF300, ZNF316, ZNF317, ZNF319, ZNF32, ZNF320, ZNF322, ZNF324, ZNF324B, ZNF326, ZNF329, ZNF331, ZNF333, ZNF334, ZNF335, ZNF337, ZNF33A, ZNF33B, ZNF34, ZNF343, ZNF345, ZNF350, ZNF354A, ZNF354B, ZNF354C, ZNF358, ZNF362, ZNF366, ZNF367, ZNF382, ZNF383, ZNF385A, ZNF385D, ZNF391, ZNF394, ZNF396, ZNF397, ZNF398, ZNF407, ZNF408, ZNF41, ZNF410, ZNF414, ZNF415, ZNF416, ZNF417, ZNF418, ZNF419, ZNF420, ZNF423, ZNF425, ZNF426, ZNF43, ZNF432, ZNF433, ZNF438, ZNF439, ZNF442, ZNF443, ZNF444, ZNF445, ZNF45, ZNF451, ZNF460, ZNF461, ZNF462, ZNF467, ZNF468, ZNF470, ZNF471, ZNF48, ZNF483, ZNF484, ZNF485, ZNF486, ZNF487, ZNF490, ZNF493, ZNF496, ZNF497, ZNF500, ZNF503, ZNF506, ZNF507, ZNF510, ZNF511, ZNF512, ZNF514, ZNF516, ZNF517, ZNF518A, ZNF519, ZNF524, ZNF526, ZNF527, ZNF529, ZNF530, ZNF532, ZNF534, ZNF536, ZNF540, ZNF541, ZNF543, ZNF544, ZNF547, ZNF548, ZNF551, ZNF552, ZNF554, ZNF556, ZNF557, ZNF561, ZNF562, ZNF563, ZNF564, ZNF566, ZNF567, ZNF569, ZNF57, ZNF571, ZNF572, ZNF573, ZNF574, ZNF576, ZNF577, ZNF579, ZNF580, ZNF581, ZNF582, ZNF583, ZNF584, ZNF585A, ZNF585B, ZNF587, ZNF587B, ZNF589, ZNF592, ZNF597, ZNF598, ZNF599, ZNF600, ZNF606, ZNF607, ZNF610, ZNF611, ZNF613, ZNF614, ZNF615, ZNF620, ZNF621, ZNF622, ZNF623, ZNF625, ZNF626, ZNF627, ZNF628, ZNF629, ZNF630, ZNF639, ZNF644, ZNF646, ZNF649, ZNF652, ZNF654, ZNF655, ZNF658, ZNF66, ZNF662, ZNF664, ZNF667, ZNF668, ZNF669, ZNF670, ZNF671, ZNF675, ZNF677, ZNF678, ZNF680, ZNF682, ZNF683, ZNF684, ZNF687, ZNF688, ZNF689, ZNF69, ZNF692, ZNF695, ZNF696, ZNF697, ZNF699, ZNF7, ZNF700, ZNF704, ZNF706, ZNF708, ZNF709, ZNF71, ZNF710, ZNF711, ZNF713, ZNF717, ZNF726, ZNF730, ZNF736, ZNF737, ZNF74, ZNF740, ZNF746, ZNF749, ZNF75A, ZNF75D, ZNF76, ZNF761, ZNF763, ZNF764, ZNF768, ZNF77, ZNF770, ZNF771, ZNF772, ZNF774, ZNF776, ZNF777, ZNF778, ZNF782, ZNF783, ZNF785, ZNF787, ZNF789, ZNF79, ZNF790, ZNF792, ZNF793, ZNF799, ZNF8, ZNF80, ZNF800, ZNF805, ZNF808, ZNF81, ZNF813, ZNF814, ZNF816, ZNF821, ZNF823, ZNF827, ZNF83, ZNF830, ZNF831, ZNF836, ZNF841, ZNF844, ZNF846, ZNF853, ZNF860, ZNF875, ZNF878, ZNF879, ZNF883, ZNF891, ZNF91, ZNF92, ZNF93, ZNF98, ZNF99, ZRSR2, ZSCAN1, ZSCAN12, ZSCAN16, ZSCAN18, ZSCAN2, ZSCAN20, ZSCAN22, ZSCAN23, ZSCAN25, ZSCAN26, ZSCAN30, ZSCAN31, ZSCAN4, ZSCAN5A, ZSCAN5B, ZSCAN9, ZSWIM1, ZXDA, ZXDB, ZXDC
